Paper: PMC13769562
Gene lists read by software from the paper's tables and supplementary files (Rummagene). Names were converted to human gene symbols, whatever the organism studied; row order is not kept.

Column: mmc1.pdf-1-Unnamed_0; mmc2.pdf-9-Unnamed_0
Genes (11): IL15, IL18, EGF, TGFA, CSF1, CCL7, CSF2, FLT3LG, TNFSF12, IFNG, OLR1

Column: mmc1.pdf-4-An_gen; mmc2.pdf-12-An_gen
Genes (6): CCR7, CD8A, FAS, CD4, CD28, CD14

Column: mmc1.pdf-7-Unnamed_2; mmc2.pdf-15-Unnamed_2
Genes (7): CXCL12, LTA, IL17C, EGF, TSLP, CXCL8, CCL8

Column: mmc1.pdf-7-Unnamed_8; mmc2.pdf-15-Unnamed_8
Genes (6): IL10, CCL11, CCL2, MMP1, OSM, IL17F

Column: mmc1.pdf-7-Unnamed_15; mmc2.pdf-15-Unnamed_15
Genes (7): CCL13, IL18, TNF, IL13, CCL3, VEGFA, MMP12

Column: mmc1.pdf-7-Unnamed_21; mmc2.pdf-15-Unnamed_21
Genes (6): OLR1, IL15, TNFSF10, IL27, CCL4, CCL19
